Source: Rummagene, which extracts columns of genes from supplementary tables. Genes are given as human symbols even where the study used another organism, and not in the table's order.

Genes (170): AARSD1, ADSS2, AIDA, AK1, AKR1B10, ALDH2, ALDH3A1, ALDH9A1, AMPD3, AMPH, ANXA11, ANXA3, ANXA8, APBB1, APOB, ARHGAP18, ARMC6, ASPH, ATP1A1, ATP6V1B2, ATP6V1E1, ATP6V1H, BAG2, BAG3, BIN1, BROX, C4A, CA5B, CACYBP, CAMKK2, CAVIN3, CDC27, CDC42BPA, CEP170, CIP2A, CKB, CLIP1, CLUH, COL6A1, COL6A2, COL6A3, COQ7, COTL1, CRABP1, DAB2, DCLK2, DDX55, DIAPH1, DOCK4, DTL, DUT, EEIG2, EHD1, EHD2, ENAH, EPRS1, EPS8, FAM25C, FH, FHL2, FOXP1, FTH1, FUBP1, GCH1, GCHFR, GDA, GLIPR2, GLUD1, GNA13, GNL3, GOT1, GRIP1, GSTM1, GSTM3, H1-5, H2AC4, H2AX, H2BC26, HERC4, HMGB2, HMOX1, HNRNPU, HSD11B1, HSPB8, IGF2BP3, ITGA3, ITIH2, ITIH4, KCTD5, LUC7L2, MAP2K3, MAPK14, MCM2, MCM4, MCM5, MCM6, MCM7, METAP2, MOCOS, MORF4L2, MRFAP1, MYH1, MYO1D, NAA25, NDRG1, NDUFA8, NDUFV1, NFIB, NHERF1, NUDT4, OPTN, PARP1, PARP12, PBK, PLA2G4A, PLS3, PMS2, PPFIBP2, PPL, PRDX5, PRDX6, PRIM1, PRKCD, PRPH, PRPS2, PSAT1, PSPH, PTRH1, RAB23, RAB8A, RGS3, RHOG, RNPEP, RPL18A, RPL22L1, RPL24, RPL34, RPL35A, RPL36A, RPL37, RPL6, RPL7, RPS9, RRM1, S100A13, S100A6, SCIN, SDE2, SERPINB9, SERPINE2, SFXN1, SKAP2, SLC12A2, SLC27A1, SMYD2, SNX8, SOD2, SOX9, SQOR, STAP2, TAGLN2, TARS3, TBC1D8B, TNS2, TYMS, UBA52, VWA5A, XDH, YARS1, ZNF385A
Column: srep28388-s1.xls-Supplementary_Table_S1-Unnamed_2
Caption: Supplementary Tables

Genes (100): ACTN1, ADA, AFAP1L2, AHNAK2, ATP5IF1, BDH2, CALR, CAPG, CASK, CCN2, CDH2, CNN2, CNN3, COL1A1, CTNNA1, CTNNB1, CTNND1, CTTNBP2, CYCS, DDAH1, DDX24, DEPTOR, DGKA, DMD, DSTN, EPB41L2, EPDR1, ESPN, ETHE1, FKBP9, FLNB, GAS7, GDI1, GK, GNG2, GULP1, HDGFL3, HEXA, HSPA5, IGFBP7, IL1RAP, INPP1, ITGA1, ITGA6, ITGB8, KIF5C, LBH, LEF1, LOXL3, MAP1B, MARCKS, MEGF10, MESD, MTSS2, NAMPT, NDRG2, NPC2, NPTXR, OSBPL1A, P3H1, PALM2AKAP2, PAPSS1, PDIA6, PDLIM4, PHLDB2, PKIG, PLEKHA7, PLPBP, PRKAR2B, PTBP2, PTGR2, RAPH1, RASA3, RCN3, RIDA, ROBO1, RPS6KA5, RRBP1, RTKN, S100A11, SCPEP1, SEC14L2, SH3KBP1, SHMT1, SIL1, SIPA1L1, SORBS1, SORBS2, SOX10, SRC, STK26, STK39, TALDO1, TBC1D10A, TNC, TNS3, TSC22D1, TUBB2A, UCHL1, ZNF462
Column: srep28388-s1.xls-Supplementary_Table_S2-Unnamed_2
Caption: Supplementary Tables

Genes (702): A2M, ABCB1, ABHD14B, ABHD17B, ACOX1, AGPAT1, AIMP1, AIMP2, AIP, AK1, AK2, AKR1B10, AKR1B15, ALB, ALDH2, ALDH3A1, ALYREF, ANKRD46, ANXA2, AP1S1, AP2S1, AP3S1, AP3S2, APEX1, APOOL, APRT, AQP1, ARF4, ARF5, ARHGDIA, ARL3, ARL6IP1, ARL6IP5, ARL8B, ARPC5, ASF1A, ATP1B3, ATP5F1C, ATP5F1D, ATP5F1E, ATP5MC1, ATP5MK, ATP5PB, ATP5PO, ATP6V1D, ATP6V1E1, AUH, BAG2, BAK1, BCAP31, BCAS2, BDH1, BOLA3, BTF3, BUD31, C11orf98, CA5B, CACFD1, CACYBP, CALM1, CALU, CAPNS1, CARD19, CAV1, CAVIN3, CBFB, CBX3, CBX5, CBX8, CCND3, CDC42, CDCA8, CDIPT, CDK1, CDK2, CEPT1, CFAP20, CHMP1A, CHMP2A, CHMP3, CHMP6, CHP1, CIAO2B, CISD2, CKB, CLIC1, CLIC4, CLTA, CLTB, CMTM6, CNBP, CNOT9, CNPY2, COL6A3, COMMD2, COMMD6, COMMD9, COPS6, COPS7A, COPS8, COPZ2, COX11, COX14, COX15, COX5A, COX6C, COXFA4, CPOX, CRABP1, CRIP2, CSNK2B, CWC15, CYB5A, CYBC1, CYC1, CYRIB, DAD1, DCAKD, DCTN3, DCTN5, DCTN6, DCUN1D1, DENR, DERL1, DERL2, DHFR, DHRS1, DHRS7B, DHRS9, DIMT1, DNAJB6, DNAJC8, DNAJC9, DPM1, DPM3, DRAP1, DTYMK, DUT, ECHS1, EEF1B2, EEF1D, EFHD2, EIF1AY, EIF3I, EIF3K, EIF4E, EIF4H, EIF5A, EIF6, ELAVL1, ELOB, ELOC, EMC10, EMC2, EMC4, EMC6, EMC7, EMC8, ENDOG, EOLA1, EPHA8, ERGIC1, ERP29, ETFA, ETFB, EXOSC1, EXOSC2, EXOSC3, EXOSC4, EXOSC6, FH, FHL2, FKBP11, FKBP2, FKBP3, FOSL1, FRG1, FTH1, FUS, GATD3, GDA, GET4, GINS1, GLIPR2, GLO1, GLUD1, GNA13, GNB2, GNB4, GNG12, GNG5, GOLGA7, GOSR2, GPX4, GPX8, GRB2, GRPEL1, GSTA5, H1-0, H1-4, H1-5, H2AC12, H2AZ1, H2BC12, H2BC26, H4C1, HIKESHI, HLA-B, HLA-DRB1, HMGB1, HMGCL, HMOX1, HNRNPA0, HNRNPA1, HNRNPA2B1, HNRNPA3, HNRNPDL, HNRNPH1, HPCA, HPCAL1, HRAS, HRNR, HSD11B1, HSPB8, HSPE1, ID3, ISCU, ITGA3, ITGB1BP1, ITPA, JAGN1, KCTD10, KCTD15, KDELR1, KRT16, KRT17, KRT31, KRT33B, KRT34, KRT36, KRT5, KRT6A, KRT6B, KRT71, KRT75, KRT82, KRT83, KRT84, KRT85, KRTAP11-1, LAMTOR1, LAMTOR2, LGALS1, LGALS3, LGALS8, LIN7C, LRRC59, LSM12, LSM2, LSM3, LSM4, LSM6, LSM7, LSM8, LUC7L2, LYPLA1, LYPLA2, M6PR, MAD2L1, MAFF, MANF, MAP1LC3A, MAPK14, MBD3, MCU, MDH2, MED18, MED20, MEMO1, MICOS13, MLEC, MORF4L2, MOSPD1, MPC1, MRFAP1, MRPL1, MRPL11, MRPL12, MRPL13, MRPL14, MRPL15, MRPL17, MRPL2, MRPL22, MRPL4, MRPL43, MRPL44, MRPL45, MRPL55, MRPL9, MRPS16, MRPS17, MRPS23, MRPS28, MRPS34, MRPS5, MRTO4, MTAP, MTX2, MXRA8, MYDGF, MYL12A, MYL4, MYL6, NAA11, NAA50, NACA, NAPA, NAXE, NDUFA12, NDUFA3, NDUFA6, NDUFA9, NDUFAB1, NDUFAF3, NDUFB8, NDUFS3, NDUFS8, NDUFV1, NDUFV2, NENF, NFIB, NFU1, NIPSNAP1, NIT2, NME1, NME2, NME3, NME6, NOSIP, NPM1, NR2C2AP, NRAS, NRM, NSA2, NTAN1, NUDT21, NUP35, OAT, OCIAD1, PAFAH1B2, PARK7, PBDC1, PCOLCE, PDAP1, PDCD6, PDCL3, PDLIM1, PEBP1, PEX11B, PFDN1, PFDN2, PFN1, PGAM1, PGAM5, PGLS, PGRMC1, PGRMC2, PHB1, PHB2, PHF5A, PIN1, PIP4P1, PIP4P2, PIR, PITPNA, PITPNB, PLEKHF2, PMM2, PNO1, PNP, POLE3, POLR2E, POLR2G, POLR2H, POLR2I, POLR2K, POLR2L, POMP, PPIA, PPIC, PPIH, PPIL1, PPP1CA, PPP1CC, PPP3CB, PPP3R1, PRAF2, PRDX1, PRDX2, PRDX3, PRDX4, PRDX6, PRELID1, PRELP, PSMA1, PSMA2, PSMA3, PSMA4, PSMA5, PSMA6, PSMA7, PSMB1, PSMB2, PSMB3, PSMB4, PSMB5, PSMB6, PSMB7, PSMB8, PSMD8, PSMD9, PSME1, PSME3, PSPH, PTGES3, PTP4A2, PTRH2, PYCR1, PYCR2, QDPR, RAB10, RAB11B, RAB12, RAB14, RAB18, RAB1A, RAB1B, RAB23, RAB24, RAB27B, RAB2A, RAB2B, RAB30, RAB31, RAB35, RAB4B, RAB5A, RAB5B, RAB5C, RAB6A, RAB7A, RAB8A, RAB8B, RAB9A, RABIF, RAC1, RACK1, RAN, RANBP1, RAP1A, RAP2A, RBM3, RBM8A, RCC1, RER1, RHOA, RHOC, RHOD, RHOG, RNF185, RNF5, RPA2, RPL10, RPL10A, RPL11, RPL12, RPL13, RPL13A, RPL14, RPL15, RPL17, RPL18, RPL18A, RPL19, RPL21, RPL22, RPL22L1, RPL23, RPL23A, RPL24, RPL26, RPL27, RPL27A, RPL28, RPL30, RPL31, RPL32, RPL34, RPL35, RPL35A, RPL36, RPL36A, RPL37, RPL37A, RPL39, RPL5, RPL6, RPL7, RPL7A, RPL8, RPL9, RPLP0, RPLP1, RPP25L, RPP30, RPRD1B, RPS10, RPS11, RPS12, RPS13, RPS14, RPS15A, RPS16, RPS17, RPS18, RPS19, RPS2, RPS20, RPS21, RPS23, RPS24, RPS25, RPS26, RPS27A, RPS27L, RPS28, RPS29, RPS3, RPS3A, RPS4X, RPS5, RPS6, RPS7, RPS8, RPS9, RPSA, RRAS, RRAS2, RTN3, RTRAF, RWDD4, S100A4, S100A6, SAP18, SAP30L, SAR1A, SARNP, SCAMP1, SCP2, SDF2L1, SDHAF1, SDHB, SEC11C, SEC22B, SEC61B, SELENOS, SF3B6, SIGMAR1, SKIC8, SKP1, SLC25A39, SLC25A4, SLC25A5, SLC27A1, SMNDC1, SNAPIN, SNRPA1, SNRPB, SNRPD1, SNRPD2, SNRPD3, SNRPE, SNRPF, SNU13, SNX12, SNX3, SNX8, SOD1, SOD2, SPCS2, SPCS3, SPRYD7, SQOR, SRA1, SRPRB, SRSF1, SRSF10, SRSF2, SRSF3, SRSF5, SRSF6, SRSF7, SRSF9, SRXN1, SSBP1, SSR1, SSR3, SSR4, STARD3NL, STMN1, STX2, STX6, STX8, SUMF2, SUMO2, TACO1, TAGLN2, TANC2, TARDBP, TBCA, TBPL1, TECR, TEX30, THEM6, TIMM23, TIMM50, TIMP2, TK1, TLE5, TMCO1, TMED10, TMED2, TMED3, TMED4, TMED5, TMED7, TMED9, TMEM106B, TMEM11, TMEM160, TMEM167A, TMEM33, TMEM9B, TMX2, TOMM20, TOMM34, TPD52L2, TPM3, TPM4, TPT1, TRA2B, TRAPPC4, TRAPPC5, TRAPPC6B, TRMT61A, TSNAX, TTC9C, TXN, TXNDC9, U2AF1, UBE2A, UBE2D3, UBE2E2, UBE2I, UBE2J1, UBE2K, UBE2L3, UBE2N, UBE2S, UBL4A, UCHL3, UCK2, UFC1, UFM1, UGT2B4, UQCC1, UQCRB, UQCRFS1, USP10, UTP23, VAMP3, VAMP7, VAMP8, VAPA, VAPB, VBP1, VDAC1, VDAC3, VKORC1, VKORC1L1, VPS29, VTI1B, VTN, WDR82, YIPF4, YKT6, YPEL5, YWHAB, YWHAG, YWHAH, ZNF22
Column: srep28388-s1.xls-Supplementary_Table_S3-Unnamed_2
Caption: Supplementary Tables

Genes (142): ABR, ACADVL, ACLY, ACO1, ACP2, ACTN1, AFAP1L2, AFDN, ALCAM, AP1B1, AP2A1, AP3B1, ARHGEF40, ATP2B1, ATRN, CADM4, CAND1, CAPG, CASK, CCN2, CDH2, CHPF2, COL1A1, COLGALT2, COPB1, CPD, CTNNA1, CTNNB1, CTNND1, CUL4B, DDHD2, DOCK1, EDEM3, ELMO2, ELP1, EPB41L2, ERAP1, EXOC2, EXOC3, EXT2, FAM91A1, FERMT2, FKBP9, FLNB, FNDC3B, GALNT2, GFPT1, GGCX, GIT1, GK, GNAO1, GNE, GPC4, GPHN, GULP1, HEXA, HK1, HNRNPUL1, HSP90B1, HYOU1, IL1RAP, INF2, ITGA1, ITGA6, ITGAV, ITPR1, ITPR3, KIF5C, KIRREL1, LAMC1, LOXL3, LRPPRC, LRRC41, MAGED2, MAN2C1, MAP4K4, ME2, MOGS, MTA1, MTHFD1, MTMR2, MYH11, MYH14, NAP1L1, NBAS, NCAM1, NCKAP1, NPTXR, NT5DC2, NT5DC3, P3H1, PAK1, PAPSS1, PARP3, PCDH7, PCDHGC3, PDIA4, PDLIM4, PDXDC1, PEPD, PHLDB1, PIEZO1, PLCD1, PLOD2, POLD1, PTK2, PXDN, PXN, PYGB, RABGAP1, RCC2, RHOT1, ROBO2, ROCK2, RPTOR, RRBP1, S100A11, SCFD1, SCFD2, SCPEP1, SEC24A, SEC24C, SLC44A1, SRC, STK10, STRN3, STT3B, TBC1D10A, TBCD, TCP11L1, TENM3, TNC, TNS1, TRPV4, TUBB2A, UBA2, UBA6, UBXN7, UCHL1, UGDH, WDR11, XPNPEP1
Column: srep28388-s1.xls-Supplementary_Table_S4-Unnamed_2
Caption: Supplementary Tables

Genes (5): BDH1, CEPT1, DPM3, HMGCL, LYPLA2
Column: srep28388-s1.xls-Supplementary_Table_S6-Supplementary_Table_S6_The_sequences_of_qPCR_primers
Caption: Supplementary Tables

Paper: PMC4914999
